Paper: PMC11180859
Source: Rummagene, which extracts columns of genes from supplementary tables. Genes are given as human symbols even where the study used another organism, and not in the table's order.

Column: ALZ-20-4185-s001.docx-4-Genes
Genes (6): APP, FUS, PRNP, PSEN1, PSEN2, SORL1
